Source: Rummagene, which extracts columns of genes from supplementary tables. Genes are given as human symbols even where the study used another organism, and not in the table's order.

Genes (33): AGO2, CYFIP1, CYFIP2, DCP2, DCPS, EIF3D, EIF4A1, EIF4E, EIF4E2, EIF4E3, EIF4G3, IFIT5, LARP1, LSM1, METTL1, NCBP1, NCBP2, NCBP3, NSUN2, NUDT1, NUDT10, NUDT11, NUDT16, NUDT16L1, NUDT3, NUDT4, NUDT5, NUDT7, RAMAC, RNMT, SNUPN, TRMT112, WDR4
Column: 12885_2022_10232_MOESM7_ESM.docx-0-M7Ggene
Caption: the Cancer Genome Atlas (TCGA) cohort (T = 502, N = 49). In total, 29**3**  Additional file 7: Supplementary Table 3. The correlations between lncRNAs and m7G methylated genes

Paper: PMC9636639
